Paper: PMC7133749
Gene lists read by software from the paper's tables and supplementary files (Rummagene). Names were converted to human gene symbols, whatever the organism studied; row order is not kept.

Column: supp_mcs.a004937_Supplemental_Material.xlsx-Archer_target_gene_list-Archer_Target_Genes
Caption: Supplemental Material
Genes (146): ABL1 ABL2 AFDN AICDA ALK ASB13 BATF3 BCL11B BCL2 BCL2A1 BCL3 BCL6 BCR BIRC3 BLNK BMF BMP7 CBFB CCDC50 CCND1 CCND2 CCND3 CD274 CD44 CDC25A CDK6 CDKN2A CDKN2B CEBPA CEBPD CEBPE CEBPG CHD1 CHIC2 CIITA CREB3L2 CREBBP CRLF2 CSF1R CTLA4 CYB5R2 DEK DENND3 DNMT3B DNTT DUSP22 E2F2 EBF1 EIF4A1 ENTPD1 EPOR ERG ETV6 EXOC2 FAM216A FGFR1 FLT3 FOXP1 FUT8 GLIS2 HOXA10 HOXA9 ID4 IKZF1 IKZF2 IKZF3 IL16 IRAG2 IRF4 ITPKB JAK2 KAT6A KLF2 KMT2A LIMD1 LMO1 LMO2 LYL1 LZTS1 MAL MALT1 MAML3 MECOM MLF1 MLLT10 MME MRTFA MUC1 MYBL1 MYC MYH11 NEK6 NF1 NFKB1 NFKB2 NME1 NOTCH1 NTRK3 NUP214 NUP98 PAG1 PAICS PAX5 PBX1 PCLAF PDCD1 PDCD1LG2 PDGFRA PDGFRB PICALM PIM1 PIM2 PML PPAT PRDM16 PRKAR2B PTK2B PTPN1 PYCR1 RAB29 RAG1 RAG2 RANBP1 RARA RBM15 ROS1 RUNX1 RUNX1T1 S1PR2 SEMA6A SERPINA9 SETD2 SH3BP5 SOX11 STIL STRBP TCF3 TFG TLX1 TLX3 TNFRSF13B TNFSF4 TP63 TYK2 WT1 ZCCHC7
